Paper: PMC10944386
Source: Rummagene, which extracts columns of genes from supplementary tables. Genes are given as human symbols even where the study used another organism, and not in the table's order.

Column: 12024_2023_629_MOESM1_ESM.xlsx-allsamples-ID
Genes (876): RPL4 RPS6 TUBA1B DSTN BPIFB2 ARPC2 AHNAK EIF3C SERPINB10 CAPZA2 TCN1 CTSZ VN1R5 CCT2 CRCT1 SCEL FAM3B ARPC3 IL36A UQCRC2 PSMC2 MBOAT2 CHIT1 AP1M1 MMP9 NME1 LMNB1 ATP5MK MTCH2 S100A8 EIF5A ERP44 PSME2 LY6D ATP6V1A MNDA ENDOU CALML3 CORO1A SERPINA1 GLUD1 PSMD1 PERP PI3 LYZ KRT13 VDAC1 ALAD BPIFA2 NPC2 TPP1 SPRR2D HNRNPM NME2 NPEPPS TGM3 PTPN6 RAB21 SPRR3 DSC2 P4HB ATP2A2 AHCY LTF RPL10 RAB7A RPL11 FKBP4 VCP MDH2 H1-10 BPIFA1 RAB11A PSMB8 SOD2 EIF2S1 LCN1 SPRR2E CCT8 ALDH3A1 SLC25A3 SH3BGRL PA2G4 DSG1 VDAC2 ARHGDIB CFI KRT80 CLTC TCP1 CD63 CAPG S100A2 YWHAG NUCLEOLIN ALDOC MUC7 RPS4X SPARCL1 C5AR1 PRH1 FLII MAPK1 CYBB HSPD1 VPS4B A2M TUBB4B HSPA1A PRB3 TMPRSS11E SDR16C5 SIGLEC5 KRT17 TMED7 RHOA KRT5 PKP1 ARPC5 PAICS TUBB2A POF1B G3BP1 LTA4H FCGBP KRTAP11-1 LCN2 ANXA2 FERMT3 EPHX2 CST2 CEACAM8 RPS29 THBS1 C1QTNF3 OLA1 IL18 IDH2 CEACAM5 H4C1 AK2 CFHR1 VAT1 CRISP3 TPM4 H2BC11 ERO1A IDH1 KLK13 DPP4 MYO6 CYC1 RAD23B TUBA4A YWHAE CTSA FAM25A DHRS1 TSPO RPL13 DMBT1 LGALS3 S100A16 C4BPA NDRG1 UBA1 A2ML1 CHI3L1 KRT19 RPS21 CD5L VAPA FGG GSTP1 ARPC5L CA6 SUMO3 SERPING1 MGST2 SPRR2A LDHA S100P TSPAN6 GANAB PEA15 TMSB4X PGM1 HK1 PCBP2 GCA PGM2 SARS1 ALOX12 IGFL1 SOD3 CAPN1 RPL6 RTN3 PRB4 MT-CO2 RAB27A OS9 MMP8 AGT ITGB2 PIGR LMAN2 TPM3 NIPSNAP3A TPD52L2 PSMD12 RAB25 BZW1 GMFG SERPINC1 RBP4 SELENOP ARPC1B VTN ANXA11 RNH1 CLU DPP3 ALDOA IL1RN KRT14 APOC1 RNASE4 CCT6A SYPL1 SAR1B HSP90AB1 RPL36A EEF1D GLG1 FAM3D PPP1CC CTSB UQCRB PSME1 CAPNS1 TXN CCT3 MSN ANXA7 RPS8 MPO ARF4 RNASE3 PRDX6 EIF3B VCL DDX39A ELOVL1 TIMP1 HSPA9 PLTP APOA1 NAGK ITIH4 GOT1 TECR PSMD3 ADIRF MDK RPL27A BNC2 CRIP1 TOLLIP HP BLVRA H1-5 KLK12 CES1 NUCB2 DYNC1H1 ALDH9A1 COPB2 HNRNPH1 HNRNPA3 ACSL3 PFKL DBI RPS25 SERPINB1 RPL14 ANXA13 CKMT1A ELOC IGLL5 FUS HMGB1 HSPB1 CBR3 PPP2CB IMPA1 CST1 STK24 HBB CBR1 MGLL MAL2 RPS9 LGALS7 EPS8L2 RNPEP EPPK1 SFRP1 PDIA3 CD177 FLG WDR1 EWSR1 ATP5PD ALDH3A2 LPO UQCRC1 CFH TACSTD2 UNC45A HBD PSMA4 S100A12 CPE BRI3BP RPS27 PLIN3 CRABP2 PSMA7 CRNN CORO1C KRT9 RPN1 G6PD CRYBG2 PRR4 CDH1 PFN1 SERPINB3 CAT ITGAM FKBP1A FASN VNN2 RPS12 C7 RPL19 C3 ITIH2 RPS27A RPL3 CHI3L2 PSCA ZG16B AKR1A1 PKP3 KRT34 NCF2 NIT2 KRTAP3-2 CLIC3 ACTA2 OTUB1 TTLL12 HBA1 JAKMIP2 HK3 PRDX4 RPS20 TAGLN2 BLVRB SERPINB6 CLIC1 APEX1 HMGB2 DYNLL1 SUCLG1 RPL5 GAPDH TYMP PABPC1 TF RNASET2 PYGL IQGAP1 ORM2 LGALS3BP EIF4A1 SPRR1B SULT2B1 RPS2 DSG3 CTSG REEP5 KRT6B ILF2 DDX17 PGLS CCL28 RPTN VSIG10L EBP KRT4 ACTB GNB2 NAMPT CTNND1 EPHX1 EIF4H SLC44A2 PDLIM1 SPTBN2 KRT33B ARL1 NUCB1 SSR1 SPRR2F KRT15 TUBB3 NDUFS3 SUN2 NCF1 AKR7A2 C6orf58 MGP RPL30 LCE3A NARS1 TMPRSS11B TLN1 DNER SLK DPP7 KRT31 HPX HSPA1L FLNB NAPA RACK1 RPL21 KRT6C SNAP23 MYH9 EEF1A1 RPS17 CAPN2 KIF5B H6PD ANXA3 BCAP31 ELANE HSD17B4 RPS15A TKT PRR27 STX7 DBNL UGP2 RAC2 SEC61A1 PYCARD CTSD LMNA RPL36 PSMA5 TMT1A STIP1 DNASE2 SERPINB2 SEPTIN7 AZGP1 RAB14 IVL RAP1A KLK11 S100A14 ALDH1A1 GOT2 TTR MYL12B KPRP NUTF2 CANX UBE2D3 GLUL PIP RBM47 ARF3 H2AC4 IGLL1 CKM KRT36 TMED3 PITPNA ADH7 BPI KRT78 S100A10 HTRA1 HLA-B COPG1 PLP2 PRDX1 PPL NDUFB4 PGK1 RPS14 CAMP PDCD6IP TIMP2 B2M DNAJC3 PPIA MUC5B FOLR1 RPL7 OLR1 RNASE2 SAMD9 CYSRT1 PDLIM5 RND3 ARPC4 RTN4 PAFAH1B1 ALB RPL22 CALU RBM14 YWHAB CP BPIFB1 MDH1 PDCD10 KRT84 MAB21L4 IMPA2 HEXB PTPA HP1BP3 PSMD6 CNOT12 SH3GL1 TALDO1 SBSN RPL24 CMPK1 CAST CAPZA1 EHD1 KRT33A TMED2 JUP RAC1 GSDMA S100A7 SSBP1 ACTR2 CRIP2 EIF6 PSMD11 RPL18 PRKCSH ATRN EFHD2 CST4 POR PTPRC HSPE1 GSN CD9 RPS18 HSPA5 RAB10 CLCA4 PPP2R1A FDCSP CFP APOH TCHH CALR RHCG MUC5AC DYNLT3 PAM SERPINA3 PSMA1 FN1 HOPX PITHD1 ATP5F1A ZNF185 FABP5 CCT4 HSP90AA1 PLA2G2A CYRIB H1-2 PGLYRP1 RPS19 CDC42 AFM CTSC MUC21 BST1 ITLN1 ATP5PB ACAT2 SQOR FCGR3A CTNNA1 KRT76 KLK10 CD44 KRT24 NCCRP1 MGAM PRTN3 HRNR HSP90B1 CNN2 SLC2A3 EIF3L MAPK13 CD59 AHSG PRDX2 PLEC H2BC12 PROM1 ANXA8 RPL28 PLS3 PHPT1 S100A6 PSAP SERPINB13 ANXA6 GSR LACRT PGD EVPL A1BG EZR STOM SLPI CPPED1 PLG KRTAP13-2 ANXA4 SPRR1A RPS5 MACROH2A1 C9 CSTB KLK1 DHX9 WBP2 TPI1 MYADM ORM1 SLURP1 TPD52L1 CAB39 BPGM DEFA3 S100A11 ACTR3 ACTN4 HNRNPU CNFN RAB31 DDOST SERPINB8 EIF3K ARF6 PSMA6 KNG1 FUT3 FCN1 DIAPH1 SELL NCKAP1 NACA RPL10A AKR1B10 KRT2 ECM1 CD99 RPL34 CFB H2AZ1 TJP1 AMBP VPS35 ANXA5 KRT10 KRT16 CST5 NIBAN2 KRT6A RPS28 APOD ACTG1 CDA TXNDC5 FGB ANXA1 CTTN LYPLA1 SPINK5 SERPINF2 FLG2 RPS11 PRDX5 QSOX1 NPM1 RPL12 MFGE8 TMX1 EEF2 PTGES3 CRYAB ARHGDIA PPIB RECQL5 RETN CEACAM6 LCP1 TRIM29 RPL18A UBE2V1 COX4I1 PDXK FGA SLC25A5 KRTAP3-1 SERPINB5 UBE2K KRT1 TXNDC17 JCHAIN VIM KRT85 BICDL2 PRSS57 CALM1 CARHSP1 TGM1 PLCD1 GPI HSPA4 YWHAZ DSP RPS13 ENO1 F2 PKM PYCR1 GSTO1 BAIAP2 PNP S100A9 CS PCYOX1 AQP5 PPP1CB GDI2 SEC13 LYPD3 RPL23 GUSB AMY1B S100A4 CSTA CYBA CAP1 GNG12 PEBP1 IL36RN GBP6 TARS1 RPS3 EEF1G GC RPL17 KRT86 CST3 FDPS RARS1 PLBD1 MYL6 YWHAQ CFL1 ME1 GNAI3 GNAI2 PLAA TWF1 VAMP2 KRTAP2-2 C4B PCBP1 TMPRSS11D CAPZB RAB5B CCT7 DNAJB1 HDGF ARG1 KRT3 WFDC2 CYFIP1 SPRR2G AZU1 CD55 PTGR1 CTSL GRN LDHB KRAS PRXL2A MYH14 RPLP0 TPT1 SRSF7 PPA1 HNRNPK ABLIM1 PADI4 PGAM1 MSLN PDCD6 PEPD CPNE3 ST13 HADHA SIAE FLNA SFN PRSS1 DDX3X RPL7A ABHD14B PSMA3 CKAP4 MIF UGDH FSCN1 HNRNPA2B1 FOLR3 GLO1 PDIA6 LORICRIN CTBS CSNK1A1 ACADVL HNRNPC NT5C2 GALNT6 SPTAN1 ATP5F1B H3C1 GLA HSPA8 PRSS8 EPS8L1 RPS3A RAB6A ACTN1 PTBP1 ALDH2 CES2 LSP1 DECR1 SLURP2

Column: 12024_2023_629_MOESM1_ESM.xlsx-SigGene_pairwise-Symbols
Genes (767): NME1 MNDA CPPED1 HMGB2 CLCA4 CST3 PGK1 APEX1 EIF4A1 CSTA MMP8 EWSR1 DDX17 UQCRC2 VPS4B SPRR2E HNRNPC PRDX2 CALML3 A2M TMPRSS11B MYO6 PLIN3 CARHSP1 VTN PSMA5 PPP2R1A RARS1 JCHAIN S100A7 ALDH2 CSTB OLR1 HSPA8 DMBT1 GNB2 ANXA3 ALDOA BPIFA1 GCA CALU NDRG1 RPL24 PROM1 CYC1 LMNA CAT IGLL1 RPS14 PLEC HADHA KRT6C KRT84 PRDX4 ACTN4 PDIA6 OTUB1 GLG1 CTSZ P4HB S100A11 RPL10 RAB21 PRB3 JAKMIP2 NPEPPS ATP5F1A PPP1CC SUMO3 CFP LDHA HSPA4 CAMP HNRNPK DDX39A IL1RN NPC2 ARF6 LSP1 RAC2 LDHB NT5C2 PSMB8 MAPK13 RPL3 LCP1 SLPI RTN4 ZG16B PABPC1 DECR1 PGM1 HSPA1A PSME1 FCGBP GC GSR KIF5B SPINK5 HSPE1 ARHGDIB MSLN FUT3 EHD1 TMPRSS11E ITLN1 STIP1 PLTP CAPN2 RPL36A SYPL1 AHCY SQOR IGFL1 IGLL5 CHIT1 CTSD MGP TPP1 CTBS EIF5A JUP VAPA DIAPH1 VAT1 TUBB2A VDAC1 GNAI2 EIF3C RPN1 UQCRC1 ACADVL ACTR2 PSMD6 RPL34 DNAJB1 PSME2 PRXL2A RAP1A DDX3X PIGR CAPG TCHH TPM3 CYBA AZU1 DSTN CFL1 CNOT12 A2ML1 PAFAH1B1 RPL5 RPL36 IMPA2 KRT13 PSMA7 FKBP4 MSN CLIC1 PCBP2 DYNLL1 CTSA CTSC CYRIB ANXA6 VPS35 VIM DHRS1 SLURP1 CAST ENO1 EEF2 TSPAN6 CCT4 KRT80 ABLIM1 ANXA4 CST2 CFHR1 SERPINA1 ITIH2 SERPINB2 PTGES3 C6orf58 RHCG RPL30 LYZ FSCN1 CAP1 CCT8 MT-CO2 HBA1 PDIA3 HSPA1L FAM3B S100A16 CLU MYH9 CRYAB CFH RPS19 SERPINB13 EEF1A1 TMPRSS11D KRT10 KRT78 SERPINB8 EIF6 S100A14 BPIFA2 FCGR3A NARS1 AKR1A1 PNP DPP4 SCEL TAGLN2 GALNT6 LPO YWHAQ SPRR3 HNRNPU CANX BST1 LTF CST1 SERPINB10 TPI1 CD59 ERO1A SLC25A3 ANXA11 CAB39 RAD23B PI3 LGALS3BP LTA4H SEPTIN7 EEF1G SOD2 RPS21 KRT14 GPI COX4I1 G6PD BPIFB2 KRT5 GBP6 CPNE3 IDH1 RAB5B CAPZA2 PKP3 HLA-B GSN FUS MTCH2 GLUL PKM SPTAN1 RPS8 BNC2 ARPC4 RPS11 POF1B ELOC EPS8L1 NCCRP1 HDGF TYMP NME2 CAPZA1 RPS27 DSP VCP AKR7A2 EEF1D GDI2 ALB CEACAM8 TPD52L2 GSTP1 SERPINB5 STOM WBP2 TWF1 PRTN3 ANXA5 PRSS57 FOLR3 TIMP2 PFN1 HSPA9 MACROH2A1 RPS25 EFHD2 SERPINA3 CHI3L2 UBA1 RPL27A MAPK1 APOA1 CD177 ERP44 SBSN SFN PRDX5 ACTR3 TUBA1B TF RPL7 ORM2 S100A6 WDR1 ARG1 MIF RAB7A SERPINC1 QSOX1 MPO CD9 CDC42 LGALS7 NIT2 ANXA1 TGM1 MYL12B PGAM1 NAGK FOLR1 KRT6A CD63 TPT1 RAB14 CKMT1A CES2 EPS8L2 RNASE4 NUCB1 SH3BGRL FASN CYFIP1 LCN1 KRT33A BPGM DPP3 KRT17 EPHX2 KRT2 ECM1 ALDOC S100P SLC25A5 PSMA6 SOD3 KLK10 TIMP1 S100A4 LYPD3 PSMA4 TACSTD2 RAB10 RPS27A EVPL TALDO1 FDCSP KPRP CNFN LMAN2 CP NAPA ATP2A2 FDPS AQP5 AGT ARPC1B ARHGDIA RPTN KLK11 UBE2K SPRR2F ZNF185 TLN1 SPARCL1 PRH1 ANXA2 UBE2V1 DEFA3 VDAC2 PLP2 RPS18 ANXA8 AMY1B CRISP3 PDXK RPS9 GOT1 S100A8 RPS3A LGALS3 RPL22 RPL18A ARPC2 CD55 FCN1 THBS1 TRIM29 MDH2 NACA TTLL12 CCT3 KRT24 KRT85 LORICRIN KRT15 CAPZB HOPX S100A9 HNRNPH1 GSTO1 RAC1 CA6 SPRR2A MGST2 EZR ALDH3A2 CS H1-2 DPP7 PA2G4 MUC21 SARS1 RND3 PCBP1 CHI3L1 BLVRB TARS1 VCL SLC2A3 SERPINB1 OS9 PRSS1 PYGL CRCT1 GAPDH H4C1 SPRR2D PFKL CRIP2 TXNDC17 IVL CCT6A CAPN1 TOLLIP RPS29 BAIAP2 CBR3 NPM1 CRNN YWHAG C3 RPL7A COPG1 BCAP31 ACTB APOD PTPRC KRT16 HSP90B1 RNASE3 CTNNA1 HP MDH1 PPL GSDMA PSAP PSMD3 S100A2 FKBP1A PRSS8 A1BG RACK1 ENDOU PADI4 ATP5PD IDH2 RPL23 MGAM PRKCSH PAM TSPO FLNB TKT HNRNPM RPL17 ITGB2 KRT1 AHSG C4BPA CST5 MYADM EIF3L CALR DSG1 PIP HK1 CYBB PSMD11 YWHAZ KLK13 RPL14 WFDC2 FLNA RHOA PPP2CB CFI CCT7 SDR16C5 HSP90AB1 EIF2S1 CMPK1 LYPLA1 FGB MYL6 IL36A RNPEP KRT9 PPIA RPL13 GANAB CORO1A SERPINB6 AMBP KNG1 C9 KRT36 ACTG1 BLVRA PPIB HBB HNRNPA3 HSD17B4 KRT4 GMFG KRT86 HTRA1 PRB4 DYNC1H1 CST4 RPLP0 NCF2 HSPB1 RPS5 SELENOP CEACAM5 GLO1 SULT2B1 ACTA2 KRT3 ORM1 AFM PTGR1 POR C5AR1 RPL10A HPX KRT76 H3C1 HNRNPA2B1 PEBP1 RPL6 RNASET2 H1-5 RPS4X FABP5 RPS2 RAB6A CBR1 RPS28 PLG TMX1 TXN IL18 YWHAB CTNND1 PSMC2 CD44 REEP5 FAM3D SH3GL1 S100A10 PSMD1 H2BC12 ARPC5L PEPD CD5L RNASE2 PSMD12 CRABP2 ATP6V1A KRT34 HMGB1 CTSB DNASE2 MAL2 RPL18 HSPD1 LY6D AKR1B10 CDA KLK1 PERP VNN2 VSIG10L CDH1 ILF2 TUBB4B ARF4 AZGP1 AP1M1 ATP5MK PDCD6IP TTR S100A12 DBNL CTTN PGLYRP1 DNAJC3 PGD TCN1 LCN2 TGM3 YWHAE GRN PGLS EBP ALDH3A1 BZW1 PYCR1 MUC7 SERPINB3 ARPC3 SERPING1 SPRR1B HSP90AA1 ADH7 AHNAK TMSB4X CES1 UGP2 RPS13 HSPA5 ARF3 DNER PYCARD PDLIM5 KRT6B TMED7 RPL28 RPS3 PLA2G2A SFRP1 RPL19 DSC2 CCL28 ALOX12 KRT33B PRR27 IQGAP1 MAB21L4 RPS6 RPL11 LACRT SPRR2G CPE UBE2D3 FGA TCP1 NUTF2 FN1 PRDX1 FGG RETN CAPNS1 PSMA1 MYH14 GNAI3 PCYOX1 NIBAN2 CKAP4 KRT19 SPRR1A H2AC4 ALDH9A1 RTN3 NCF1 APOH PITHD1 RECQL5 DBI FAM25A DSG3 PTPA CFB BPIFB1 ANXA13 PPP1CB PGM2 HK3 SAR1B PSMA3 NCKAP1 BPI ELANE NAMPT GUSB GOT2 CALM1 OLA1 PRDX6 ITGAM ANXA7 CLIC3 MUC5B FERMT3 PLBD1 TECR H2BC11 TPM4 ARPC5 PLS3 ATP5F1B RPS20 RPS15A ST13 RAB11A SERPINF2 B2M RPL12 FLG ATRN MMP9 PITPNA RNH1 ALDH1A1 CNN2 FLG2 RPL4 CTSL TXNDC5 VN1R5 CTSG SLK CLTC PKP1 C4B HEXB CRIP1 CORO1C ACTN1 RAB27A TUBA4A GLUD1 RPS12 NUCB2 F2 RBP4
